Paper: PMC11339349
Gene lists read by software from the paper's tables and supplementary files (Rummagene). Names were converted to human gene symbols, whatever the organism studied; row order is not kept.

Column: 41598_2024_70123_MOESM1_ESM.xlsx-Sheet1-Fibroblast_growth_factor_2_promotes_osteo_odontogenic_differentiation_in_stem_cells_from_the_apical_papilla_by_inhibiting_PI3K_AKT_pathway
Genes (13): BGLAP, DKK1, DMP1, DSPP, FGFR1, FGFR2, FGFR3, FGFR4, FN1, GAPDH, ITGA4, VCAN, VEGFD
